Paper: PMC11603365
Gene lists read by software from the paper's tables and supplementary files (Rummagene). Names were converted to human gene symbols, whatever the organism studied; row order is not kept.

Column: fnut-11-1467719.nxml-Table_1-Gene
Genes (7): NOS3, DDIT3, PCNA, PINK1, GAPDH, BNIP3, MAP1LC3A
